Paper: PMC4647483
Source: Rummagene, which extracts columns of genes from supplementary tables. Genes are given as human symbols even where the study used another organism, and not in the table's order.

Column: 12864_2015_Article_2156.nxml--Gene_symbol
Caption: of mature erythrocytes, we obtained highly purified erythrocytes from healthy donors. As previously described [**1**]  Top 25 expressed long RNAs in erythrocytesRNY1RNY4RPPH1RN7SKUBA52UBBBNIP3LSLC25A37FTLSNCATMEM56RPS12EPB41GYPCRN7SL4PAC079949.1PICALMOAZ1ALAS2MBOAT2RNY5FBXO7DNAJC6ADIPOR1SERF2
Genes (18): ADIPOR1, ALAS2, BNIP3L, DNAJC6, EPB41, FBXO7, FTL, GYPC, MBOAT2, OAZ1, PICALM, RPS12, SERF2, SLC25A37, SNCA, TLCD4, UBA52, UBB

Column: 12864_2015_2156_MOESM7_ESM.xlsx-Sheet2-Unnamed_0
Genes (552): ABCC4, ABHD6, ABHD8, ABTB1, ACACB, ACER2, ACHE, ACOT13, ACVR1C, ADAM9, ADAMTS14, ADAMTS15, ADAMTS4, ADAR, ADCY6, ADCYAP1R1, AMER2, ANGPT2, ANK3, ANKRD13A, ANKRD33B, ANPEP, APBA1, APC, APLN, ARCN1, AREL1, ARFGEF3, ARID3A, ARID3B, ARRB1, ASB4, ASB7, ATOSB, ATP2B3, ATP6V1G1, ATP9A, ATXN1, ATXN3, B4GALT6, BACH1, BAG4, BAK1, BAZ2A, BBC3, BCAN, BCL2, BCL2L2, BHLHE41, BMF, BMPR1B, BPNT2, BRSK2, BRWD1, C19orf38, C1orf210, C6orf132, C6orf47, CACNB1, CACNB2, CACNB3, CAMSAP3, CASP2, CBLL1, CBX7, CCBE1, CCNJ, CCNJL, CDC42SE1, CDH5, CDK17, CDK19, CDR2L, CDS2, CECR2, CELSR2, CGN, CHRNB2, CHST3, CHTF8, CLDN12, CLTC, CNOT2, CNOT6L, CORO2A, CORO2B, CPEB4, CPLX2, CPM, CPSF6, CRB2, CREB1, CREBRF, CSK, CTDSP2, CX3CL1, CYB5R5, CYP24A1, CYP2S1, CYTH1, DAGLA, DAZAP2, DCP1A, DHX33, DIRAS1, DIRAS2, DIS3, DNAJC14, DNAL4, DOCK3, DPYSL4, DRAM2, DTX4, DUS1L, DUSP26, DUSP3, DUSP6, DUSP7, E2F2, E2F3, EAF1, EBF4, ECE1, EDEM1, EFCAB14, EIF1AD, ELAC2, ELAVL1, ELL, ELOVL4, ENPEP, ENPP1, ERCC6, EREG, ESRRA, ESRRG, ETS1, ETV6, EVA1A, EXTL3, FAM174B, FAM234B, FAT4, FBXW11, FBXW4, FGF14, FGFR2, FIGN, FLT1, FNDC3B, FOXD2, FOXN3, FOXQ1, FRAS1, FUT1, FUT4, GAB2, GAB4, GALNT14, GAS2L1, GCNT1, GFUS, GGA2, GJA1, GJC1, GLS, GLTP, GPAT4, GPATCH8, GRB10, GRHL1, GRIK2, GTPBP2, GXYLT1, HCN1, HCN3, HCN4, HIC2, HIF1AN, HINFP, HIPK2, HK2, HMGN2, HNF4G, HOMER2, HOXB3, HOXD1, HS6ST1, HTR4, HYCC2, IER3IP1, IGSF3, IKZF4, INO80D, INTS7, IPMK, IRF4, JADE2, JADE3, JMY, KATNIP, KCNA1, KCNIP3, KCNK10, KCNK6, KCNN3, KCTD5, KCTD7, KDM4B, KDM7A, KIAA0930, KLF13, KLF16, KLF3, KLHL24, KLHL4, KLHL6, KMT5C, KNOP1, LACTB, LAMA4, LARP1B, LBH, LCOR, LCORL, LFNG, LGALSL, LGI2, LHFPL4, LIF, LIN28A, LIN28B, LIPA, LONRF2, LPP, LRFN2, LRP4, LRRC10B, LRRC59, LRRC8B, LURAP1L, LYPD6, M6PR, MAF, MAN1B1, MAP3K1, MAP3K11, MAP3K13, MAP3K2, MAP3K3, MAPK1IP1L, MAT2A, MBD1, MCL1, MED14, MEF2D, MEMO1, MFHAS1, MGAT4A, MIDEAS, MIGA1, MIMS2, MOCS1, MSI1, MUS81, MXD4, MYT1, NAA15, NAA38, NAA40, NCAN, NCKAP5L, NEDD9, NEMP1, NEU1, NFASC, NFIB, NGFR, NHSL3, NIBAN2, NIP7, NIPA1, NIPAL4, NKAPD1, NOL4L, NOS1AP, NPL, NRG3, NRXN1, NUMBL, NUP210, OAZ2, OLFML2A, ORC2, OSBPL9, PACSIN1, PARM1, PCBP2, PCNX1, PCSK7, PCTP, PDK3, PDLIM4, PEAK1, PELI2, PGCKA1, PGP, PGRMC2, PHC2, PHF20, PI4K2A, PI4K2B, PIK3C2B, PIK3CD, PLAGL1, PLEKHA1, PLEKHA8, PODXL, POU2F1, POU2F2, PPARA, PPAT, PPM1H, PPP1R37, PPP1R9B, PPP2CA, PPP4R3A, PRICKLE1, PRKAA2, PRKCA, PROX1, PRR12, PRTG, PSTPIP2, PTAR1, PUM2, QKI, QSOX2, RAB22A, RAB3D, RAB6B, RABEP2, RABL6, RALGPS2, RANBP10, RAP1GAP2, RAPGEF5, RAPGEFL1, RAPH1, RARG, RASAL2, RASGEF1A, RASL10B, RASSF1, RASSF3, RBAK, RBM20, RBM24, RBM38, REEP2, REEP3, RETREG2, RFX5, RFXANK, RGS3, RHOBTB2, RIT1, RMND5A, RND2, RNF123, RNF144A, RNF222, RORA, RPA4, RTN4, RYBP, SAMD10, SANBR, SASH1, SBNO1, SCARA5, SCARB1, SCN2B, SCN4B, SCN5A, SCNN1A, SCRT1, SCRT2, SEL1L, SEMA4B, SEMA4C, SEMA4D, SESTD1, SETD7, SGPL1, SH2B3, SH2D5, SH3BP5L, SH3TC2, SHTN1, SIGLEC5, SIRAL2, SLC23A2, SLC24A2, SLC26A6, SLC35A4, SLC39A13, SLC39A9, SLC46A3, SLC4A10, SLC4A8, SLC68A1, SLC6A17, SLC71A2, SLC8A2, SMAD2, SMAD4, SMARCD2, SMG1, SMURF1, SNTB2, SNX18, SNX20, SNX22, SORT1, SP1, SP7, SPEG, SPHK2, SPMIP8, SPRY3, SPSB4, SPTB, SRRM3, SRSF6, SSTR3, ST18, ST6GALNAC6, ST8SIA3, ST8SIA4, STARD13, STAT3, STX6, STXBP5L, SUN1, SUV39H1, SVIP, SYDE2, SYVN1, TACC2, TAF4B, TAF5L, TAF9B, TAOK1, TBC1D1, TBC1D8B, TDG, TENT5A, TET2, TET3, TGOLN2, TK2, TLE3, TMBIM6, TMCC2, TMED9, TMEM120B, TMEM132E, TMEM135, TMEM168, TMEM170B, TMEM201, TMPRSS13, TNFAIP3, TNFRSF1B, TNFSF4, TOMM40, TOR2A, TRAF6, TRIAP1, TRIB2, TRIL, TRIM71, TRPS1, TSPAN12, TSPAN14, TSPYL2, TSTD2, TTPA, TXNRD1, TYSND1, UBASH3B, UBE2G1, UBE2L3, UBE2R2, UBIAD1, UBN1, UBN2, UBR2, UBR7, UCK2, ULK3, UNC5C, USP2, USP38, USP46, VAV2, VAV3, VCPIP1, VDR, VPS36, VPS37B, WARS1, WBP11, WDR1, WDTC1, YES1, YIPF6, YOD1, YPEL4, ZBTB11, ZBTB34, ZBTB37, ZBTB38, ZBTB4, ZBTB43, ZC3H12B, ZCCHC8, ZDHHC7, ZDHHC9, ZFP62, ZKSCAN5, ZMYND11, ZNF12, ZNF148, ZNF236, ZNF281, ZNF304, ZNF385A, ZNF395, ZNF512, ZNF518A, ZNF624, ZNF664, ZNF691, ZNF704, ZNF793, ZNRF3, ZSCAN29, ZSWIM4, ZSWIM5, ZSWIM6
